Paper: PMC9127577 (part 2 of 2)
Gene lists read by software from the paper's tables and supplementary files (Rummagene). Names were converted to human gene symbols, whatever the organism studied; row order is not kept.

Column: mmc3.xlsx-Proteins-Prey
Caption: Supplementary Table S3
Genes (1161): AAAS, AAMP, AASDHPPT, AASS, ABCB7, ABCD3, ABCF1, ABCF2, ABCF3, ACACA, ACACB, ACAD10, ACAD9, ACADM, ACADSB, ACAT1, ACLY, ACOT9, ACSL1, ACSL3, ACTC1, ACTR1A, ADAR, ADGRV1, ADNP, AFG3L2, AGK, AGO1, AGO2, AGO3, AGPS, AHSA1, AIFM1, AKAP1, ALDH18A1, ALDH1B1, ALDH2, ALDH3A2, ALDH6A1, ALDH7A1, ALG1, ALKBH5, ALYREF, ANAPC1, ANAPC4, ANGEL2, ANKHD1, ANKRD17, ANP32B, AP2A1, AP3D1, AP5B1, APRT, ARF3, ARF4, ARF5, ASF1B, ASNS, ATAD1, ATAD3A, ATG7, ATN1, ATP1A1, ATP2A2, ATP2B1, ATP5F1A, ATP5F1B, ATP5F1C, ATP5MF, ATP5MK, ATP5PB, ATP5PO, ATP6V1A, ATXN10, ATXN2L, AUTS2, B4GALT1, BABAM2, BCKDHA, BCOR, BIRC2, BLVRA, BRAT1, BRIX1, BTAF1, BUB3, BYSL, C17orf75, C1QBP, C1orf35, CABIN1, CACYBP, CAD, CAND1, CAPRIN1, CAPZA1, CARM1, CBX1, CBX3, CBX5, CCDC158, CCDC88A, CCT2, CCT3, CCT4, CCT5, CCT6A, CCT7, CCT8, CDAN1, CDC123, CDC42EP1, CDC5L, CDC73, CDIN1, CDIPT, CDK1, CDK11B, CDK16, CDK2, CDK4, CDK5, CDKN2A, CEBPZ, CEP170, CEP85, CFL1, CHAF1A, CHAF1B, CHAMP1, CHD1L, CHD4, CHTF18, CIZ1, CKAP4, CKMT1A, CLASP1, CLINT1, CLPX, CLTC, CMSS1, CNOT1, CNOT2, CNOT4, CNP, COPA, COPB1, COPG1, COPZ1, COQ8A, COX6C, COXFA4, CPEB4, CPS1, CPSF2, CPSF7, CPVL, CRTC2, CRTC3, CSDE1, CSNK1A1, CSNK2A1, CSNK2A2, CSNK2B, CTBP1, CTBP2, CTNND1, CTPS1, CUX2, CYC1, CYFIP1, DAP3, DARS1, DBT, DCAF7, DCTN1, DCXR, DDB1, DDOST, DDX1, DDX11, DDX17, DDX18, DDX19B, DDX20, DDX21, DDX24, DDX27, DDX39B, DDX3X, DDX41, DDX5, DDX50, DDX52, DDX54, DDX55, DDX6, DHRS7B, DHX15, DHX30, DHX36, DHX37, DHX40, DHX57, DHX8, DHX9, DIAPH1, DIDO1, DIMT1, DIS3, DKC1, DLAT, DLD, DMXL1, DNAAF5, DNAJA1, DNAJA2, DNAJA3, DNAJC10, DNAJC7, DNM2, DPM1, DRG1, DSP, DYNC1H1, DYNLL1, DYNLL2, DYNLT1, EARS2, EBP, ECH1, ECHDC1, ECPAS, EDC3, EDC4, EEF1A1, EEF1B2, EEF1D, EEF1G, EEF2, EFTUD2, EHD3, EHD4, EI24, EIF2AK2, EIF2D, EIF2S1, EIF2S3, EIF3A, EIF3B, EIF3CL, EIF3D, EIF3E, EIF3F, EIF3H, EIF4A1, EIF4E, EIF4E2, EIF4ENIF1, EIF4G1, EIF4G2, EIF5A, EIF5B, ELAC2, ELAVL1, ELOVL1, ELOVL5, EMD, ENAH, ENO1, ENY2, EP300, EPPK1, EPRS1, ERBIN, ERH, ETFA, EVPL, EXOSC2, EXOSC4, EXOSC6, FAF2, FAHD1, FAHD2A, FAM184B, FAM91A1, FANCI, FARSA, FARSB, FASN, FASTKD5, FAU, FBL, FBRS, FBRSL1, FECH, FGFBP3, FHL1, FIGNL1, FIS1, FKBP8, FLAD1, FLNA, FLNC, FMR1, FOXK2, FOXP1, FOXP2, FOXP4, FOXRED1, FTSJ3, G3BP1, G3BP2, G6PD, GAK, GALK1, GANAB, GAPDH, GAR1, GARS1, GART, GCAT, GCDH, GCN1, GEMIN4, GFPT1, GGCX, GIGYF1, GIGYF2, GLE1, GLUD1, GNL2, GNL3, GPD1L, GPD2, GPKOW, GPN1, GPT2, GPX1, GPX4, GRSF1, GRWD1, GTF3C1, GTF3C2, GTF3C4, GTF3C5, GTPBP1, GTPBP4, GYS1, H1-10, H1-2, H1-4, H2AC18, H2AC4, H2AX, H2BC12, H3-3A, H3-7, H4C1, HACD3, HADHA, HAT1, HAUS6, HAX1, HCFC1, HDAC1, HDAC2, HDAC3, HDDC2, HDHD5, HEATR1, HEATR6, HELZ, HIGD1A, HIRA, HK1, HLA-C, HMCN2, HMG20A, HNRNPA0, HNRNPA1, HNRNPA2B1, HNRNPA3, HNRNPAB, HNRNPC, HNRNPD, HNRNPDL, HNRNPF, HNRNPH1, HNRNPH2, HNRNPH3, HNRNPK, HNRNPM, HNRNPR, HNRNPU, HNRNPUL1, HNRNPUL2, HP1BP3, HPRT1, HSD17B10, HSD17B11, HSD17B12, HSD17B4, HSDL2, HSP90AA1, HSP90AB1, HSP90B1, HSPA1B, HSPA4, HSPA5, HSPA8, HSPA9, HSPB1, HSPD1, HSPH1, HUWE1, IARS1, IARS2, ICMT, IDH1, IDH2, IDH3A, IDH3B, IDH3G, IFIT5, IFT172, IGF2BP1, IGF2BP3, IGFBP2, IGHMBP2, IGSF10, IK, IKBKB, ILF2, ILF3, ILK, IMMT, IMP4, INTS14, IPO4, IPO9, IQSEC1, IRAK1, IRS4, ISG20L2, KDM1A, KDM2B, KDM3A, KHDRBS1, KHSRP, KIF11, KIF26B, KIF2A, KIF5B, KPNA1, KPNA2, KPNA3, KPNA4, KPNB1, KRI1, KRR1, KRT18, L2HGDH, LANCL1, LAP3, LARP1, LARP4, LARP4B, LARS1, LATS1, LBR, LDHA, LDHB, LGMN, LIN28B, LMNB1, LMNB2, LOC102724594, LPCAT1, LRCH2, LRPPRC, LRRC14, LRRC47, LTV1, LUC7L2, LUC7L3, LYRM1, MAGED1, MAGT1, MAIP1, MAP2K3, MAP2K7, MAP7D1, MAPK1, MAPK3, MAPKAP1, MARS1, MAT2A, MATR3, MBNL1, MCCC1, MCCC2, MCM2, MCM3, MCM3AP, MCM4, MCM5, MCM6, MCM7, MDN1, MGST3, MICOS13, MMP3, MMS19, MMS22L, MPG, MRM3, MRPL10, MRPL11, MRPL12, MRPL14, MRPL15, MRPL16, MRPL17, MRPL19, MRPL21, MRPL22, MRPL24, MRPL28, MRPL38, MRPL39, MRPL40, MRPL41, MRPL44, MRPL47, MRPL9, MRPS10, MRPS15, MRPS16, MRPS17, MRPS2, MRPS22, MRPS23, MRPS25, MRPS26, MRPS27, MRPS28, MRPS31, MRPS33, MRPS34, MRPS35, MRPS5, MRPS6, MRPS7, MRPS9, MSH2, MSH6, MSTO1, MT-CO2, MT-ND2, MTA1, MTA2, MTHFD1, MTHFD1L, MTHFD2, MTO1, MTOR, MTREX, MYBBP1A, MYBL2, MYEF2, MYH10, MYH9, MYLK, NACA, NAF1, NAMPT, NAP1L1, NAP1L4, NASP, NAT10, NCAPH, NCBP1, NCKAP1, NCLN, NCOA1, NCOA2, NCOA3, NCOR1, NCOR2, NCSTN, NDUFA10, NDUFA13, NDUFA5, NDUFA6, NDUFS1, NDUFS2, NDUFS3, NDUFS8, NDUFV1, NEK6, NELFB, NEMF, NIFK, NISCH, NME2, NOA1, NOB1, NOC2L, NOC3L, NOC4L, NONO, NOP2, NOP56, NOP58, NPEPPS, NPM1, NPM3, NR2F1, NSF, NSUN2, NT5DC2, NTPCR, NUCLEOLIN, NUDT21, NUMA1, NUP107, NUP133, NUP153, NUP155, NUP160, NUP188, NUP205, NUP214, NUP54, NUP62, NUP88, NUP93, NUP98, NXF1, OAT, OGT, ORC4, ORMDL2, ORMDL3, OXA1L, PABPC1, PABPC4, PABPN1, PAICS, PAN2, PAN3, PARP1, PATL1, PC, PCBP1, PCBP2, PCCA, PCCB, PCGF2, PCGF5, PCID2, PCK2, PCMT1, PCNA, PDCD11, PDCD2, PDCD2L, PDHA1, PDHB, PDHX, PDIA6, PELO, PELP1, PFAS, PFDN2, PFKM, PFN2, PGM3, PGRMC1, PHB1, PHB2, PHGDH, PHLPP2, PIK3C2A, PIK3R2, PKM, PLEC, PM20D2, PNO1, POLD1, POLD2, POLDIP2, POLE, POLR1A, POLR1B, POLR2A, POLR2B, POLR3A, POLRMT, POM121, POP1, PPA1, PPA2, PPAN, PPIA, PPM1F, PPM1G, PPM1N, PPP1CA, PPP1CB, PPP1CC, PPP1R10, PPP1R13L, PPP2R1A, PRDM16, PRDX1, PRDX2, PRDX4, PRDX6, PRKAA1, PRKDC, PRMT1, PRMT2IP, PRMT5, PRORP, PRPF19, PRPF3, PRPF40A, PRPF6, PRPF8, PRPS1, PRPSAP1, PRPSAP2, PRRC2A, PRRC2B, PRRC2C, PSMA1, PSMA3, PSMA4, PSMA5, PSMB1, PSMC1, PSMC2, PSMC3, PSMC4, PSMC5, PSMC6, PSMD1, PSMD10, PSMD2, PSMD3, PSME3, PTBP1, PTCD1, PTCD3, PTDSS1, PTDSS2, PUF60, PUM1, PUM2, PURA, PWP2, PXDN, PYCR2, QSER1, RAB5C, RABL3, RACK1, RAE1, RALGAPA1, RAN, RANBP2, RANGAP1, RARS1, RARS2, RAVER1, RAVER2, RBBP4, RBBP7, RBFOX1, RBM12, RBM14, RBM28, RBM34, RBM39, RBM4, RBM42, RBMX, RCC2, RCOR3, RERE, RFC1, RFC2, RFC3, RFC4, RFC5, RICTOR, RIF1, RING1, RIOK2, RMI2, RO60, RPEL1, RPF2, RPL10, RPL10A, RPL11, RPL12, RPL13, RPL13A, RPL14, RPL15, RPL17, RPL18, RPL18A, RPL19, RPL21, RPL22, RPL23, RPL23A, RPL24, RPL26, RPL27, RPL27A, RPL28, RPL29, RPL3, RPL30, RPL31, RPL34, RPL35, RPL35A, RPL36, RPL37A, RPL38, RPL39, RPL4, RPL5, RPL6, RPL7, RPL7A, RPL7L1, RPL8, RPL9, RPLP0, RPLP1, RPLP2, RPN1, RPN2, RPP30, RPS10, RPS11, RPS12, RPS13, RPS14, RPS15, RPS15A, RPS16, RPS17, RPS18, RPS19, RPS2, RPS20, RPS23, RPS24, RPS25, RPS26, RPS27, RPS27A, RPS28, RPS29, RPS3, RPS3A, RPS4X, RPS5, RPS6, RPS7, RPS8, RPS9, RPSA, RPTOR, RRP1, RRP12, RRP15, RRP1B, RSL1D1, RTCA, RTCB, RTEL1, RTRAF, RUVBL1, RUVBL2, SAMD11, SAMD4B, SAMHD1, SASS6, SBF1, SCAF8, SCARA3, SCRIB, SCYL2, SDHA, SDHB, SEC16A, SEC24B, SEC61A1, SEC61B, SELENOI, SEPTIN8, SERBP1, SERPINH1, SF3A1, SF3B1, SF3B2, SF3B3, SF3B4, SFPQ, SFXN1, SHMT1, SHMT2, SIAE, SIK2, SIK3, SIRT3, SLC16A1, SLC1A5, SLC25A1, SLC25A10, SLC25A11, SLC25A12, SLC25A13, SLC25A19, SLC25A20, SLC25A22, SLC25A3, SLC25A4, SLC25A5, SLC25A6, SLC33A1, SLC35E1, SLC3A2, SLC4A1AP, SLC7A6, SMAP2, SMARCA1, SMARCC1, SMC1A, SMC3, SMC4, SMCHD1, SMG5, SMG7, SMN1, SMPD4, SMU1, SMUG1, SNAP47, SND1, SNRNP200, SNRNP40, SNRNP70, SNRPA, SNRPA1, SNRPB, SNRPB2, SNRPD1, SNRPD3, SNRPE, SNX6, SOWAHA, SOWAHC, SPTAN1, SPTY2D1, SRBD1, SREK1, SRM, SRP14, SRPK1, SRPK2, SRPRA, SRPRB, SRRM1, SRSF1, SRSF10, SRSF11, SRSF2, SRSF3, SRSF4, SRSF7, SRSF9, SSB, SSBP1, SSH1, SSR1, SSR4, SSRP1, STAU1, STK11IP, STK25, STK3, STOML2, STRAP, STRBP, STT3A, STX5, SUCLA2, SUCLG1, SUCLG2, SUGP2, SUN1, SUPT16H, SURF4, SYNCRIP, TAF4, TAF5, TARDBP, TARS1, TARS2, TBL1XR1, TBL1Y, TBL3, TBX3, TCAF1, TCP1, TECR, TELO2, TEX10, TFB1M, TFB2M, TFRC, THOC2, TIMM13, TIMM23, TIMM44, TIMM50, TIPRL, TKT, TLK1, TLK2, TM9SF3, TMED10, TMED5, TMED9, TMEM161A, TMEM209, TMEM33, TMPO, TMTC3, TNRC6A, TNRC6B, TOE1, TOMM22, TONSL, TOP3A, TP53, TPP1, TPR, TRA2A, TRA2B, TRAF4, TRAP1, TRIM28, TRIP13, TRMT2A, TRMT6, TSR1, TTC4, TTF2, TTLL4, TUBA1A, TUBA4A, TUBB, TUBB2A, TUBB2B, TUBB4A, TUBB4B, TUBB6, TUBGCP2, TUFM, TUT4, TXN, U2AF2, UBAC2, UBAP2, UBAP2L, UBE2I, UBE2O, UBE3C, UBN1, UBN2, UBQLN2, UBR4, UBR5, UBXN1, UCK2, UFL1, UGDH, UGGT1, UHRF1, UMPS, UPF1, UPF3B, UQCR10, UQCRC2, URB1, URGCP, USP10, USP11, USP7, USP9Y, UTP14A, UTP4, VDAC1, VDAC2, VDAC3, VIM, VPS4A, WAPL, WARS1, WDCP, WDR18, WDR36, WDR5, WDR6, WDR75, WDR77, WDR82, WIZ, WRNIP1, XIAP, XPO1, XPO5, XPOT, XRCC5, XRCC6, XRN1, XRN2, YBEY, YBX1, YBX3, YIPF3, YTHDC2, YTHDF1, YTHDF2, YWHAQ, YY1, ZC3H15, ZC3H4, ZC3H8, ZC3HAV1, ZEB2, ZFR, ZIC2, ZMYM4, ZMYM6, ZNF24, ZNF598, ZNF638, ZNF703, ZNF768
